Paper: PMC11153449
Source: Rummagene, which extracts columns of genes from supplementary tables. Genes are given as human symbols even where the study used another organism, and not in the table's order.

Column: 12672_2024_Article_1070.nxml-Table_2-Gene
Genes (10): AKT1, CASP3, EGFR, HIF1A, IL6, JUN, MYC, TNF, TP53, VEGFA
